Paper: PMC4494966
Gene lists read by software from the paper's tables and supplementary files (Rummagene). Names were converted to human gene symbols, whatever the organism studied; row order is not kept.

Column: oncotarget-06-12682.nxml--Genes
Caption: 23**1**  Genes overexpressed (>2 fold, p < 0.0002) in 231-BR compared with cells metastasized to other organsGenes shown in bold have neuronal functionsTMEM47LYPD1CD96TFAP2CSLITRK2LOC10013407EEF1A2SHISA2AKR1C3MYH10HOXB5NINJ2Hs.580229SERPINF1CPEMAGEE1GZMARPPH1C17ORF70C8ORF13ZNF204SPIN4CLGNNCKAP1LTIE1
Genes (19): CD96 CPE SPIN4 HOXB5 LYPD1 TMEM47 CLGN TIE1 MAGEE1 TFAP2C SLITRK2 GZMA EEF1A2 SHISA2 NINJ2 MYH10 SERPINF1 AKR1C3 NCKAP1L

Column: oncotarget-06-12682-s002.xlsx-SIGNATURE_GENES-GENES_COMPRISING_CLASSIFYING_SIGNATURE_IN_ORDER_OF_DESCENDING_RANK
Caption: only. This stringent analysis generated signatures that were unique to brain and adrenal metastasis (**Table S1**)
Genes (725): TFF3 ACOT9 TSPAN6 SAMD9 RUFY3 ZFYVE26 KRT80 TNC SLC15A3 GSTM5 SERPINF1 ACOT13 PARD6A XPR1 PGBD1 NDUFC1 STK38 YY1AP1 GPR137B PLAAT3 ADAMTS3 COX6C ST3GAL3 GNL1 GCNT1 GNPAT TMX4 LSM6 GSTM2 TMEM165 CD96 TMEM98 DARS2 FH GAR1 FES RPL31 THBD HNRNPR TCEAL3 FAM20B CPT1C PTDSS1 OAF LAMB1 ZNF223 NME2 SRP9 SMAD4 GUF1 DHDH MSN HNRNPU SEC11A SPAG7 ASPSCR1 ADGRF5 CHML TBCE HEY2 POP1 XK ZNF322 IGFBP3 CRIP2 MAST4 TPR NAP1L3 FBXO31 STOX2 ING2 KBTBD11 COMMD8 G3BP2 NT5C CCNA2 BCHE RASEF TPK1 CEMIP2 CYP2J2 ZNF442 WFS1 FZD2 MTHFD2L EHBP1 COX7B GPER1 DDHD1 SNAPIN PBX2 SMARCA1 ROBO3 KRT81 KLF9 NONO PCNT ERI3 COL8A1 PLCE1 ASAP2 CEP135 GSDMD CNIH4 CEMIP CRABP2 INTS7 VPS4B FNDC3B NCEH1 NINJ2 ZFP82 CCDC120 ANXA3 ZNF613 ACTA2 CLDN1 PEX19 NMU GPBP1L1 ARMCX5 MSTO1 CXCL1 KISS1 PNN TLNRD1 SCOC RGS4 TMEM79 ELOVL1 FBXO38 BPNT1 RBPMS2 ANKRD13C CEP295 PICK1 CEP78 ZNF112 RORB ZNF439 PRR13 SAMSN1 ZNF532 MSANTD4 HES5 HDGFL3 SDSL FAT1 CTH PTPRN2 ENOPH1 IFI27 RSRC2 M6PR G0S2 CMTR2 TIGD2 LPAR5 MCL1 TRIM2 HNRNPD MRM3 ANP32B SDHC RPS4X MEX3C IL1RAP PAPSS1 CDC42BPB CKB CUL5 DYNLT3 POTEF TMEM71 MED7 CHD9 RCN3 RPL7A ARHGEF10 SVBP CCN1 TRPS1 DPYSL2 CARMIL1 CBX4 HMGB2 ASB9 DISP1 SLC38A2 ZNF692 PUS3 ASB1 HERPUD1 HGS FAM133A SCG5 PLSCR3 ZFP90 SNCAIP MPC2 CBY2 CLGN TUBB3 JAK2 STOM BLVRB DMAP1 TM4SF19 GADD45A SHROOM2 ZFP37 PDGFC CISD2 ALDH9A1 SEC31A IRAK3 TNS3 FXYD5 ACTB GCDH CDH10 TYW2 ANOS1 RIF1 NCKAP1L CENPC LAS1L SMARCA5 RPP21 ZMYM1 MOB1A NSUN6 MMP1 KTN1 HEATR6 NXT2 PLAC8 ITM2A TMT1A CHIC2 BCAR3 PPP6C MRPL1 CC2D1B ANKRD33 GLCE POLR3GL ASNS SMURF2 BRD2 TOR1AIP1 ITGB5 CDK10 ANXA1 SRPX2 NSUN5 ZBTB22 TIE1 ECM1 TMEM141 LDB2 RAD23B ALCAM METAP1 PPM1M RAF1 RMND5B MX1 KLHL20 KIFC1 SOCS2 IRX2 NPC2 SGK1 ELMOD2 INTS2 NDUFS4 RAB40B COPS4 PRKCA SERPINB2 NMRAL1 RTN1 SIPA1L2 FRG1 USO1 HNRNPH1 MAN1B1 PNMA2 GHR GMNN MT1G BCKDHA TMEM156 NOTCH4 NAA35 GSTM1 CHRAC1 MESP1 DCAF6 ZNF302 SHISA3 PRRG1 RIPOR1 GORAB GPRASP3 KLHL12 RGS2 NRCAM HEYL ALDH5A1 ALG9 ACTRT3 ANKRD17 KMT5A SMAGP XAGE1B ACTG1 LXN LIPG RHOJ IGDCC4 IFI35 TEX10 ITGA6 RBKS UAP1 POGLUT3 TDRD7 CPE ANAPC10 CENPE SLC27A3 ERP27 ACTN1 NSUN4 ETS1 ZC3H11B ERRFI1 CD163L1 GNG11 MOB1B ARMCX1 LRRC26 NUP188 H2AZ1 DAP3 CAV1 EXOC8 RAB33B U2AF2 S100A11 MASTL CBR3 ANKRD29 PRC1 UBA7 KCTD3 MRPL9 MYC SURF1 TRMT11 SRPRA DOLK TBXAS1 ENG KLF2 KIF4A CORO1C ATG12 MORF4L1 SH3BGRL BTBD6 PSMB7 PLAU MALT1 HMGN2 NYNRIN SLC7A6 AARS1 WRAP53 INSM1 CIT ABI3 ST6GALNAC3 TRIT1 KLHDC4 KRABD3 LEPR CGNL1 TTC23 TFAP2C REEP1 CCNJL ATP5PD LIX1L WARS2 DOP1B RAB29 HIRIP3 HAO1 ABHD6 PCDH18 RAB3IL1 CDC20 LMO2 PPIL3 UBE2D3 RPS6KB1 MYOF ADD3 CCDC136 ZFAND5 TCEAL9 CLDND2 MAP1LC3B KIF2A MAGOH KRT7 GPC4 MRPS18C CFD CHM LAMC1 NCAPG DNAH1 CFH CTSO SNAP91 LPAR1 EMC1 TMEM154 SLC12A8 CDC5L CRACD BCL11A CUEDC1 SDAD1 GZMA STMN3 PSPH MAP7D1 ATP5IF1 PAQR8 SLC6A9 VIM ZSCAN18 CFAP58 RUSC1 SLC20A1 HSPA8 PSMD10 SERPINI1 DNAH2 SHISA2 MAGEE1 RINL STARD8 SPAG1 LYPD1 NCF2 UGCG DNLZ ZNF419 PLD6 BEX2 ACYP2 SPIN4 TBC1D2 ANKRD50 GSTP1 DCAF11 RHOU KLHL13 APPBP2 EVA1A NRDC ARHGAP32 CCDC125 TGM2 DCXR MBTPS1 SOX18 DDX5 ABCB7 HMGN5 MAD2L1 PMPCA PRKAG2 TLE1 MYH10 RABGAP1L ACSL5 LRRC8A NANOS3 SH3YL1 RBMX NEK2 ABCE1 LMO7 NKX3-2 TFPI2 PTTG1 CD151 PPP3CA PACC1 EXOSC9 GPX8 VCF1 NLGN1 UHMK1 PI4KB STK25 WHAMM LAMA4 TNFRSF21 MCUB NFKB1 PEMT DKK1 EIF5A2 DNER FZD6 KLHL8 TMEM47 INPP4B CAP1 CDKAL1 ELAPOR2 KLHL2 MPRIP RER1 MAPK13 ZNF827 DCK IL17D PGK1 RUNDC3B SLC25A4 PGRMC2 TP53I13 OGT PRPSAP2 WHR1 MED30 ALG13 ARHGAP22 CIRBP VAMP4 PTGFRN EIF4A2 DBNDD1 NPAS2 IER5 THYN1 CCDC92 PDE1C PMF1 ZSWIM7 ATP1B1 SEMA7A ANKS1A TRIML2 TCEAL8 HCLS1 CNTNAP1 HOXB5 TXN GNA13 HTATIP2 WLS CASP4 RAP1GDS1 MTERF3 TBC1D9 RBM34 PCYT2 GLIPR2 BRWD3 NEDD4L ZNF512B NUCKS1 PCBD1 ZNF17 SLC39A8 RRP1 NUF2 OSGIN2 HES4 SPANXA2 LEF1 NDUFS5 PPP1R3C ZNF23 IFI6 NR2F2 CTPS2 AGTPBP1 NUP54 OSTC XAGE1A SRSF11 FZD4 RXRB TSEN15 NRSN2 MEIG1 GRAMD1B ZHX2 ATAD2 PHYH MCOLN2 BCL2A1 UBASH3B BEX3 OSTF1 HEXD CA12 GNPDA2 LSM4 ZFAND1 CDK6 WDR72 ESM1 ATPAF2 HERC5 CDH4 MND1 IL13RA2 ENC1 CARD8 TAX1BP3 PDLIM7 ESPN GLRB CAV2 IQGAP1 NUDT3 SLITRK2 EIF1 CHSY3 BATF3 NOTCH1 SCNN1D UCHL5 PHLDA1 ARMCX2 FJX1 ANK3 AKR1C3 FANCC FOXA1 OSBPL10 PTBP3 ADAM8 ANXA5 JADE1 HMGA1 ABHD17B RPUSD4 BMP8B DHX38 LY75 WDR83 ASPM RBM15 KLHL4 DUSP22 NDUFB8 UPRT PLAAT1 IGFBP5 SDHD ILF2 SLC36A4 SNUPN MCM10 DESI2 ADGRL2 MRPS33 CHSY1 PKD2 CAPN5 ARHGEF19 PLD5 JUN PRPF4 HACL2 MED9 FRMPD3 AADAC GATB RNF150 DNASE2 COL13A1 MAT2B AMY1C PPP1R13B CDK5RAP2 ECPAS SCNN1A SNAPC1 SET HDHD3 RNF115 EXOSC10 LMNA CCDC34 MT1F DPY19L4 MRPS14 AMMECR1 LIMS2 SKA2 FAM193A HDAC8 BHLHE40 WIPI1 RANBP9 TUT4 ATP6V1B1 SPA17 PSMB2 SP140 AASDHPPT

Column: oncotarget-06-12682-s002.xlsx-SIGNATURE_GENES-Unnamed_1
Caption: only. This stringent analysis generated signatures that were unique to brain and adrenal metastasis (**Table S1**)
Genes (28): VSIG1 SNF8 CCDC88C NINJ2 TFAP2C S100P SEMA3B CSPG4 EXOSC6 RBKS MMP3 LXN BAIAP2L2 SLC27A3 ZNF85 SNN EEF1A2 COX7B2 PES1 TFF3 NYNRIN ZDHHC1 IRX3 GSTM2 MAGEE1 ISG20 AGR2 ESAM

Column: oncotarget-06-12682-s002.xlsx-SIGNATURE_GENES-Unnamed_2
Caption: only. This stringent analysis generated signatures that were unique to brain and adrenal metastasis (**Table S1**)
Genes (30): S100P ISG20 EEF1A2 ABCA4 PKDREJ ACOX2 EPOR VSIG1 ZNF706 GPR162 CREBZF ANKRD36B SPTA1 RBKS PTPN22 ENTPD3 EGR2 HSD17B2 ANOS1 LMO7 TNFSF4 NANOS1 STK32C MTMR11 PAOX NDP RBPMS2 BEX4 SLC38A4 BAIAP2L2

Column: oncotarget-06-12682-s002.xlsx-SIGNATURE_GENES-Unnamed_3
Caption: only. This stringent analysis generated signatures that were unique to brain and adrenal metastasis (**Table S1**)
Genes (76): MYCT1 GNGT2 MSL3 KCNU1 SCN9A PGF DENND2A INSIG1 CNTRL TSPAN33 PON3 GAL MMP3 SSX1 MATN2 H2AC18 HAUS1 IFI27 CLDN1 DDIT4 TSPAN17 STXBP6 GMFG TAGLN MPP4 IER3 LARP4 GFPT2 S100A3 FAT3 LOX PGM5 IFIT1 FOXRED2 PPFIBP2 ARHGEF35 HCLS1 DEFB103B CCND2 GAL3ST4 CALB2 TIPE3 EIF4E3 DUSP1 QPCTL SREBF1 DDIT4L HAND1 BMP6 RAB3IL1 SLC1A3 C4BPB ADARB1 REEP2 RAB9A CYB5R2 DEFB103A POPDC3 HSPB8 NRIP1 CTPS2 PLIN5 QPCT NBN VTI1B LAPTM5 LGALSL NOS3 TFAP2C TSPAN8 RASSF7 AP1S2 ADAM8 CTNND2 CD96 GDF15

Column: oncotarget-06-12682-s002.xlsx-SIGNATURE_GENES-Unnamed_4
Caption: only. This stringent analysis generated signatures that were unique to brain and adrenal metastasis (**Table S1**)
Genes (1087): CCS CYP24A1 ABCB6 FUT4 SERBP1 MFGE8 SNX17 PALLD ADAM17 SSH1 EDNRA GJB2 SH2B1 PIGP PUS3 HADHB TRNP1 DHRS7 RCN3 HOMER1 EEIG2 TSPAN33 AIF1L AP1M2 CSTF2 GBP2 DNAJA2 ABHD5 PLAAT1 G6PD DHX37 PSMD6 GTPBP8 LAPTM5 PPFIBP1 SLC35A5 H1-0 TP53BP1 ITGA5 TMX4 ALDH6A1 RAF1 MYOF STARD8 HOXD1 PGAM4 CEP295 TAP1 DHCR24 PLD6 MYC STAP2 PEBP1 SLC29A2 CYB5R4 BARD1 FSTL1 CTTN CTXN1 APLP2 CKB GTSE1 LAMP2 ITPR3 CLDN23 ZNF562 ARL6IP1 PM20D2 PPM1M HLA-DRA CTNNAL1 KRABD3 PFKP PLIN3 ATG10 BCL11A TMEM98 LY75 GCDH OSBPL5 ACTB TBC1D31 MYCT1 ABCA3 PRAG1 CERK GGCX SNTB2 SENP5 LAMP1 GPR68 LRP10 CTSV SYNC ACTG2 PTPRU VPS26A SALL2 GLB1L3 RIPK4 IRX5 ANKRD50 NAP1L3 TAX1BP3 HMMR TRIO PSENEN SLC25A14 GRPEL1 CORO1B NXF3 KLHL29 TMEM134 KLF6 ETFB MYOM2 PCBP1 PLAC8 APPBP2 DDX28 P3H2 CD99L2 NDFIP2 ADGRF5 VPS26B CFAP45 HEBP2 MCCC1 VCF2 PDE7B RHOU LDB2 TEAD2 ALG9 SLC25A23 BCHE PDLIM7 HPS1 KRTAP4-7 OPN3 UBA7 GYPC YARS1 COMT SESN1 COMMD7 KYAT3 SSX1 BAP1 TMEM128 TCP1 MTCL1 ALDH5A1 TLN1 RBPMS2 CTHRC1 HEXB DNAH6 MRPS11 CST1 SNX24 ATP6V1E2 MRPL46 GPRC5A OR10AD1 TANC2 ATG2A YPEL5 HSD17B12 VPS37D TSSC4 SLC35F2 CFD SFTPA2 RNF145 EPN1 ZSWIM4 F3 SIK3 NFX1 SLBP IRF1 PNMA2 CLIP3 TRNT1 FLT3LG EI24 PSMB10 PHLDB1 PCCB PDCD2L ERAP2 CDH18 HDGFL3 NELFE UBALD2 SNX10 DUSP1 GOT1 ATP13A1 DMKN CD24 MTF2 PRRT3 NME4 VASN P2RX4 BAMBI LMBR1 AHNAK GSTT2 HMGA1 MOB1A ODF2L TRIM38 CST2 S100A3 PCNP SAR1A CRADD DCAF10 ANKRD49 MAP2K1 RRAGD PPP1R13B PDGFA ST6GALNAC3 PCID2 ATP2A2 MANSC1 HEY2 LYL1 CBX5 LSM2 CBY1 SLC16A10 ZNF418 TMEM86B FBXL6 ARHGEF35 CSTA PPP3CC SHISA3 JAG1 SPANXB1 TAF1D IGF2BP2 IFI44L B9D1 CPS1 ECHS1 PRMT5 TRPM4 CDH4 DLAT IL24 DISP1 RBM24 LTBP2 STOX2 FAM89A PSMC4 SLC22A15 GINS3 RNF7 ZBTB4 GBE1 USP7 ADAMTS6 TEX264 SEC22C PDCD4 ABCB10 STK32C EXOSC7 IFIT1 KLF5 SLC12A4 NOC2L TFDP1 SHANK3 CENATAC RPS6KA4 IFRD2 EPM2AIP1 RBM7 CCT8 HABP4 TUBB2B ZNF792 STXBP5 RAB8A ARHGEF10 DDAH1 OSCAR TIMM8A HOXB8 KHSRP ZNF823 INPP4B TSC22D2 KAT2B SGCB COX6A1 LAMC2 S1PR5 PCDH20 PICK1 CASP4 SH3BP5L DOCK2 RPUSD3 BPGM ADAP1 ANKRD6 ATP5MG AURKAIP1 SMYD3 ANGEL1 LMTK3 HSPA2 ECHDC2 CGN HMBS SDK2 DUSP26 GPN1 TC2N TGOLN2 CGGBP1 TM2D2 ZSCAN29 FOSL1 POGLUT3 FABP6 GAR1 RYBP CDC42EP5 LTO1 APP MTMR2 HLA-DRB4 GZMA PLEKHA1 EDEM2 ZNF23 DDX10 TEAD4 TTLL11 SCYL1 ANKMY2 CDC42EP2 MT1A DUSP22 ENTPD5 RIN2 RNF113A XAF1 ENG B4GALT4 SPDL1 CDC14B KBTBD11 KIF20A S100A10 CTU1 TNFSF18 BRI3 DEF8 TRIP10 CYP2J2 TEX261 HARS2 USP47 SPRED2 IGFBP6 TFF3 B4GALT5 SLC25A3 ZFYVE19 TYR FSTL3 DDX19B SEMA4F TUBB6 NR4A2 JMJD8 KYNU ADM RIPOR1 ESM1 PRICKLE2 GALNT16 PRMT6 NUDT7 CHST7 WNT5A RPL22L1 LAMA4 ATP9B NDUFB3 TRIML2 TINF2 ANXA3 TMEM179B RAP2C PSD NAV2 SPANXD TMEM47 EFEMP1 VEGFB SF3B6 MRPL9 PLEKHG4 BCL2A1 PTPRR RUSC2 METTL2B CST4 CDCA7L CD320 CWF19L2 HEYL VPS29 VWA5A PDE8B PIGQ CYC1 C1GALT1C1 CCNG1 ZNF544 CHMP1A PCSK5 CARS2 FRK SLC38A6 ABI3 PRRG1 PRPS2 TMEM116 FBXL7 CDH13 DPYSL3 P2RY11 RFWD3 UTP14A GALNT18 TRIP6 PYGL BHLHE41 SCD WHAMM RPA2 CHEK1 SLC30A7 EIF2B4 DDX41 ZBTB48 CEP55 IMP3 STK26 PPP3R1 AP3B1 CBL ACD ZNF264 APEH TMX2 PI4K2A HFE NDUFV1 CENPA TMC6 SHTN1 MYO1D SAMD9 CRY1 MKRN2 ACAT2 F12 CAVIN3 FAHD2B TSPAN1 SFN KLRC2 BSCL2 MUS81 WTIP NUCB1 AASDHPPT PEX19 CUL4A ZYX UCP2 D2HGDH SHOC2 AHNAK2 IDH2 CCND3 KDM7A CHST14 SAMD4A AJUBA COL12A1 FIG4 FZD2 XPR1 STX3 NDUFS4 SGSH UQCRHL PIK3AP1 TLCD4 TCF25 VIM FADD APAF1 GALC GANAB TMEM71 ANGPTL2 LRP6 HAUS4 EIF2AK1 IL1A RHBDF2 RNH1 NIPSNAP2 LMBRD1 DNAH2 LARP4 SECISBP2L DEXI CIAO3 MAPRE2 DKK1 DNAAF11 MMP3 OXSR1 RNF181 ISM2 PDCD10 ARID4A COG5 IKBIP ANKRD29 WASF3 ERCC5 POLR1H UBXN2A RNFT2 DYNLL2 ASAP3 BATF3 CABLES2 FAM53A E2F2 MCOLN2 HOXB5 DEFB103A MT2A SPANXA2 FGFR3 IL6 EBPL KATNB1 WDR26 GDPD5 ANAPC4 MICALL1 ST3GAL2 PAK1IP1 CHPT1 POC1A PAPPA HES6 PTP4A2 BST2 APCDD1L UPF3B POLR2I FZD4 HCFC1R1 MAP4K2 NCAM2 DNAJB11 CD83 MICU1 FTSJ3 GIPC1 ZNF559 HLA-F RHBDD2 TSPAN3 CDK2AP2 MYH10 PAPSS2 CDS2 HADHA IREB2 PI4K2B PPP2R1B ZNF763 ARL1 NXN IL17D LRRC57 CDK2AP1 EREG ZNF408 SAC3D1 CCNF DUSP14 RAB15 CRYZ IKBKG MICB LRFN4 CIAO1 SKIC8 CDCA5 LBX2 MRE11 GCNA YAP1 TFPI2 ARL8B EIPR1 IMPDH1 FADS2 LIMCH1 ZNF35 SPOCD1 GSTM2 SLC6A9 GSK3B IL18 CMC1 ITGB5 BPHL NUPR1 SYTL4 CD164 SPANXA1 IQCC PIGK ANXA1 KIFBP ALCAM SYBU HLA-DPA1 AGAP1 FBXL2 IFIH1 GLRX ANO3 TUBB3 CLEC4E SERTAD2 RND3 CPN1 SLC25A6 COPB2 CSNK2A2 SORD PSIP1 ATP5PO UNC119B NFKBIE NUDT14 ZBTB44 FUBP1 STIP1 NUP62CL LAMA5 PPRC1 MRPL38 DOCK5 ASB7 SSBP2 GRAMD1A REEP2 UBE4A PRC1 NABP1 GHR SLCO4A1 PATL1 CDR2 TMSB10 FST DTX3L KDM5B ARHGEF12 LCLAT1 SEL1L3 CCN1 TTF2 REEP4 LAIR2 KBTBD8 POLR1B LCOR KCNMB4 PGM5 BCL9L CLIC3 ENPP1 HPS6 NFIB SLC35A3 SLC75A1 TNFSF12-TNFSF13 QDPR PYCARD DYNLL1 ZNHIT6 KLHDC3 TMEM123 MCM3AP FHIP2A GNB4 NSUN2 VPS18 S100A4 MGAT1 H1-10 CYP20A1 PDHB RPS25 EPB41L3 SLC44A2 UBTD1 SRBD1 YEATS2 SLC71A1 ALOX5AP UCN CYP27A1 UCHL3 TBC1D4 ACOT9 NEO1 PDHX ZW10 ZNF525 IFT20 LAMB2 HLA-E LAMA3 DUSP11 TXNRD2 GPR137 CDH10 CSF1R CRIM1 SPA17 PPP6R3 LSM3 ZDHHC9 EXOSC8 MYO5A OSGIN1 SENP2 ATP6V1B2 MED7 ETV6 CWC15 POLA2 NCAPG SOD1 PITRM1 PON2 AZI2 RAB3B DCPS SETBP1 OSTF1 CSPG4 KIF3A PLA2G12A SLC47A1 MITD1 ZSCAN5A THYN1 CHKA PEG10 PITPNM1 COL6A1 MINDY4 LRRC20 GALNT12 PPDPF SBDS NKAP MDH1 SLC9A2 THOC2 RBL2 SBF1 ZNF816 MYL9 MYH3 ANKRD33 VSTM1 C4BPB PPIE NEMP1 TUBB4B PSMB9 FOXA1 GYG1 EIF1B GDF11 CTSB RPS2 DNAAF10 FAHD1 CHAMP1 HSPA9 UQCRFS1 POTEF EFNB2 STK38L HMGCR CYRIA DAB2 DYNC1H1 MRPL17 SUCLG1 RPL14 SCG5 RETREG1 CYRIB CAPNS1 ACTN1 AQP11 SOS2 TUT7 TNFRSF14 SLF1 UBR4 FAM120B ICAM1 LDAF1 ARHGEF9 NCBP1 PLAAT4 PTGFR ITFG2 SEC61G COX8A RAB6A TGFBI TENT5B MAP1LC3B ZNF256 SCARA3 COQ2 MSLN NFE2 SLC11A2 NFKBIA UAP1 HES5 ADD1 SOX21 BBS2 NPB UBA1 SC5D SNRPF RXRB GTPBP6 OGG1 CUL9 UBE2G2 VKORC1L1 SLC20A2 ACAT1 ANXA6 PPP1R14B RFC4 RNF26 CA9 SDHD MC1R MAGEC2 PCOLCE2 KCNQ3 SLC1A3 TIMP3 TMEM54 ADCK2 ACAD8 ERGIC1 WWC1 CADM1 SERPINA10 GLUD1 RAB3IL1 NACC2 ARL15 HIGD1A NUP93 ZBTB33 ZNF467 HYLS1 ANXA2 F2RL1 ATP6AP2 HLA-DMB NEIL2 BIRC6 FBXO5 RPP21 IL13RA2 PPOX CARD9 SKIC2 HLA-B TIA1 SLC66A3 UROS IFITM1 CSF2 ANKRD13A HLA-DMA NOL6 SAA2 PTPRG EPDR1 NSMCE4A SF3A3 SH3YL1 PLOD1 ENTPD7 ABHD16A SNAPC4 RIMS2 GOT2 MYL5 PSMB8 GPN2 BCAS4 CAV1 CORO1C POPDC3 FOSB MINDY2 GSPT2 SLC15A3 ACTR8 IAH1 WDR33 OAF STN1 SNRNP27 SUMF1 TMEM9B NTAQ1 SCARB1 MNX1 GSS MRPL19 SLC35G2 TTC19 PBX2 PPP1CC DECR2 DBNDD1 EVA1A TSPAN17 NAP1L5 IRAK2 PPP1R3F CAPN1 CITED2 EHF PEX13 ADCY3 SDAD1 DNAJC27 ERCC2 LMO2 TAGLN CCNH RHPN2 NLRP2 CPXM1 HELLS MRPL20 ZNF319 TUBB2A KLHL9 EPB41L5 ATP5PB RPUSD1 TMEM158 ATP6V1A TSHZ3 DGKQ PLCG2 PELP1 MAGEA6 RBM39 APBB1IP ME1 CYB5B LAYN RAP2A TAGLN3 REP15 FBXO41 OAT HDAC2 SLC2A4RG DOCK10 PEPD PHF11 EXOSC5 FAM24B SGCE TGFBR3 DYNLT1 TIPARP ECI1 SYNCRIP ABCB9 TUBD1 LRIG1 ZNF45 TACSTD2 PWP1 MAPKAP1 PGM2 CCDC92 DPH2 PDGFC AKAP12 MRPL53 SIDT2 WDR72 NUDT13 FOXO4 CEACAM1 FLNC FAM133A GADD45B TMEM126B TICAM2 NDUFA12 ZNF672 SLC33A2 TLCD5 BEX5 ATL3 NKTR IL17RD CCDC88C SDHA DBI UQCRH HACD2 REXO2 COPS7B NCAPD3 NARS2 MEF2C NRBP2 TSPYL5 MCRS1 FAM111A EIF3I GLIS2 GPSM2 COX20 DRAM1 PLA2G15 ZBTB7B ATP6AP1 SAA4 RCAN2 SEMA3B SNAPC1 RGS10

Column: oncotarget-06-12682-s002.xlsx-SIGNATURE_GENES-Unnamed_5
Caption: only. This stringent analysis generated signatures that were unique to brain and adrenal metastasis (**Table S1**)
Genes (226): ARHGAP22 AGR2 C2CD2 IRX5 TCEAL9 BAMBI SNCAIP SLCO1B3 NCAPD2 HACL2 CDH12 TXNDC9 GSTM1 APCDD1L EIF5B CARD16 YIPF5 MRPL14 KLC1 LAMC2 CCND1 FAM43A MALL AURKAIP1 CLMP NUMB KCNU1 STING1 HDAC4 NDP MOB1A DENND2A SPANXA2 HSPA1A TSPAN8 AARS2 CDH10 EDN1 ADARB1 ECHDC2 ST3GAL6 ARHGAP21 CSPG4 TIE1 DDA1 TNFRSF14 KLF5 RAB11FIP5 BICRAL TGFB1I1 KRT81 CCDC92 SAT1 IGFBP1 FZD8 ZNF823 MFSD6 ZNF653 GPR162 NEO1 SUPT3H MOCS1 AGO2 ESAM EEF1A2 CALM1 VAMP8 UBE2G2 SPANXA1 AOX1 FST EFNA1 MYCT1 HOXD1 PPP2R2C JDP2 HSCB NEXN ELMOD2 CAVIN2 RPS23 NAPRT TMED1 LZTR1 GMFG RILPL1 KRT80 SPNS2 RAB38 TENT5C SRSF5 WDR72 HECW2 PKIA GSTM2 LZIC DUSP22 OSTC FERMT2 NCEH1 ITGA5 IFI27L1 GCNA PPFIBP2 SLC15A3 HSPE1 CARD8 IFITM1 RCN3 TUBB2B FLG SNTB1 DDIT4L PTPN22 TMEM127 YIPF2 FOXQ1 AGMO FOXR2 SPRY2 TPRG1L EVI5L BIRC2 HES4 KRT19 SPANXB1 KRT86 TJAP1 BACE2 PUM3 RHOJ ITGB2 DUSP6 NCF2 ZNF358 STC1 SPTLC2 PTGS2 PNPLA6 TM4SF1 BMP6 GNB1 DNAL1 UBASH3B SLC38A4 UBL3 ARHGEF18 CXCL8 RGMB SRPX2 SPANXC CNTNAP1 JUND ABHD8 HJURP PITX1 BAIAP2L1 SLC30A3 TNFSF12-TNFSF13 SCG2 IFI27L2 MAPRE3 PEAR1 SNAPC2 MED20 ACBD7 NDRG1 TYK2 CDH11 BST2 RPS6 BLOC1S5 TRIM4 ENTPD3 LRATD2 TNPO2 MAGEB2 PTK7 EVL TMEM205 OSR1 YIPF3 KHDRBS3 MSLN ZNF627 F12 PTTG1IP PRKCSH PRSS23 ACTRT3 IQCK ZFAND2A XAB2 MYH10 MMP1 COX17 NR1H3 UCN2 ABCA1 ENPP4 LOXL4 IRX3 EFEMP1 ICAM2 STARD8 CDC37 TMEM156 RASD1 KCNS3 AP1M1 LAT CASP4 OXR1 ADAMTS1 ABCA3 DCAF5 GHR MMP3 ESM1 STOM YJU2B ZNF521 CTXN1 LY96 G6PD ABCC3

Column: oncotarget-06-12682-s002.xlsx-SIGNATURE_GENES-Unnamed_6
Caption: only. This stringent analysis generated signatures that were unique to brain and adrenal metastasis (**Table S1**)
Genes (611): SLC9A2 NUDT7 CNTNAP1 EFNA1 PDLIM7 ATL3 U2AF1 NRBP2 CXCR4 NDRG1 VAMP8 LOX GZMA ECI2 ARL1 RRP7A RILPL1 SYBU GIPC1 GATB TUBB2A ZFAND2A LGALSL ZNF525 LPXN PKIA KRT80 SLC30A3 SLC25A23 NEXN HAUS5 FAM32A TAGLN COMMD3 PAFAH1B1 CCDC88C SNTB1 RAB38 AGO2 GLRX FAM91A1 COL17A1 ROM1 RUNDC3B GSTM3 GALNT18 PDZD8 TNFSF12-TNFSF13 ACTR1A EEF1A2 GSDMC MSLN REEP2 TSPYL5 ESAM ANO3 CAPN2 LRRC20 CCDC92 SMARCA4 UBASH3B TAGLN3 PTPRU PROS1 EVA1A SPOCD1 AVPI1 UBL3 MYC ELAVL1 ZNF700 SYT15 OCEL1 PLSCR3 PAOX FCHSD2 PTTG1IP HACL2 TNPO2 SPNS2 MED7 CDH12 NR1H3 ALDH1A3 KANSL3 PTPN22 CHST10 ENPP4 RELN ELL SETD3 IFI27L1 ARHGAP21 HECW2 SIL1 GMFG HOXD1 ARHGAP22 SPTLC2 CDCP1 SAA2 PNPLA6 GAL3ST4 PGRMC2 DDIT4L MYOM2 PDE3B PELI2 FZD4 BACE2 CCPG1 GMFB MAN2A1 CALHM3 NRIP1 FLOT2 LARP4 BAIAP2L1 ACBD7 SLC75A1 ABI3 PDCL3 PDZD2 PTK6 PAPPA HES5 ITGBL1 TIE1 ZNF844 VSNL1 BCL2A1 BEX5 IFI27L2 LMO2 CYB5R2 DNAL1 C4BPB SLC38A4 DHPS GNB1L HNRNPUL2 CYP2J2 TMEM47 ZNF653 DENND2A SPRY2 PCOLCE2 HSCB VPS37C RNASEK TOX2 ZNF559 KBTBD11 FOXQ1 SRSF5 SRPX2 UNC50 FERMT2 CSPG4 MAST4 IGFBP1 TIA1 KHSRP IL18 HDAC4 ZNF518B REXO2 NOCT IFITM1 SELENOT CSTA SLCO1B3 RAB9A GLTP NUS1 ZDHHC8 CASP4 HHIP LAYN KRT81 DYNLT3 MYO1D CCDC90B SHISA2 MECOM PIK3R2 ICAM2 KBTBD8 HSD17B10 ANKRD50 FLG SCARA3 PUM3 UAP1 PAPOLA ACTRT3 RAP1GAP FAM110B TCEAL8 RAD23A ATP13A1 GGH MFSD6 ATP6V0C IFIT1 KRT19 CAPN1 NOL6 FAM24B SUMF2 CCND2 ZNF627 ABCA1 TGFBI ADAMTS1 KIF3A ZNF239 ICAM3 XAF1 S100A3 AARS2 ZNF20 SHISA3 EBAG9 CHST3 NACC2 RPS6 MALL CHCHD2 HSPA1A CTSF NKX3-2 CTSC GLIPR1 FST TBC1D2 PITX1 MED28 VIPR1 ZNF317 PPP2R5E FLNC CLMP YIPF3 DNAH2 NEO1 IFIT2 RNF150 TTC8 PLAAT1 GPX8 QSOX1 PPP2R2C PTS TENT2 DDA1 AOX1 YJU2B YIPF2 PCDH20 ALOX5AP HCFC1R1 ZNF521 EPM2AIP1 RNF141 MRFAP1 NAA30 GCDH KCNMB4 CDH10 P3H2 PRSS23 CARD8 PAPSS1 ASCC1 PPM1M PARP3 JDP2 IGFBP3 TNFAIP3 STC1 SNAPC2 STING1 FOXN3 PGLS RPS23 NDP TTLL11 CARD11 KCNU1 RASD1 MRPL14 RNF32 TBC1D4 SESN3 ZNF358 AGMO IRF9 SCYL2 GAL RND3 CYP4V2 GTPBP3 ABHD8 DBNDD1 E2F2 SOX2 TYK2 GDF15 TM4SF1 FOXRED2 LDLR POLR1C IRX3 TMEM127 IGF2BP2 BLOC1S5 EPB41L3 ELMOD2 MED6 TRPM4 CDC37 DUSP22 RHOJ ESM1 RPS5 PTGS2 GADD45GIP1 RGMB BAMBI RNF115 PAWR OXR1 FAM53A ACTN1 TUBA4A OSR1 TNK2 SDC2 TMEM156 NCAM2 BIRC2 ARHGEF18 EXD2 TSPO TMEM106C SUPT3H TMEM97 ECT2 PI4K2B DUSP1 TOB1 CRIM1 ST3GAL6 APBB3 EVL FDX2 DCAF10 EPOR MRPS17 CCNK KLHL36 EFR3A FAM156B NCEH1 CD82 ITGB2 GHR ASB9 UCN2 AGR2 TSPAN8 TTLL5 GOLGA8B CCND1 G6PD TXNDC15 STN1 PPP1R12A ARL15 RCAN3 SGMS2 GPR162 F12 CD320 EEA1 FAHD2A PPFIBP2 GRK5 FAM43A EDN1 KLF5 TSPAN1 BMP6 ZNF439 SLC2A4RG MFAP2 NCAPD2 E4F1 CFH SLC35A1 ARHGEF35 RRAGB SEMA3B TPRG1L SLC35A3 CD59 ABCA3 ZFP36L1 ABHD5 ETFB SPECC1L EVPL ZNF558 TXNDC9 VDAC2 ZSCAN5A TRMT1 ADD1 ZNF266 DGKQ MC1R ABCC3 FAR1 SPC24 SNRPD3 SAT1 ITPK1 ZNF823 PHACTR2 FBXL7 PRKCSH SPANXC S100P AP5M1 FIBP BPHL SAMD5 GSDMD VWA5A PEAR1 CCDC82 PGM5 HAND1 CALM1 PTK7 GJB2 DUT FOXR2 RAB11FIP5 FZD8 KDELR3 ZNF561 CTXN1 LOXL4 SNAP91 TMED1 PTGER4 NR3C2 SLC35B4 PLPP3 TLK1 CCDC88A CARM1 DNAAF10 PON3 AHI1 SF3A2 FIG4 CORO1C DEFB103A B4GALT6 MOB1A CDC16 TC2N CXCL8 ACOT9 ASAP1 NINJ2 TJAP1 FBXL2 DDIT4 NCF2 BASP1 SC5D JUND HES4 UBE2J1 ENTPD3 LONRF1 XAB2 LY96 TLCD5 STOM PRR16 CYP26B1 SLC44A2 ZBTB44 TSPAN17 KLC1 CEP83 AP1M1 RAMP1 DHFR2 DDX39A HJURP WSB2 GALC RCN3 NOS3 CAVIN2 PLOD2 BST2 MMP1 SSX1 MFGE8 SRBD1 ZNF706 ATP5ME PDCD10 KIAA1217 PDLIM5 DKK1 MRPS18A TGFB1I1 CHURC1 HK2 PCNX1 LZIC EIF5B CRYZ UROS CRADD OSTF1 PIN1 SLC8B1 NFX1 INHBE TGFBR3 SLC33A2 ACTG2 EVI5L MOCS1 CSF1R CCN2 MAGEB2 RHBDF1 DOCK6 HSPE1 ETS1 GALNT16 SEL1L3 GNB1 CAVIN3 RNASEH2A ATP6V1D KHDRBS3 CTNND2 LRFN3 DAB2 SERTAD2 SMU1 MMP3 GFPT2 POLR1E RER1 GPD1L KGD4 DNAAF11 TSPAN3 SPANXA2 ADARB1 EIF4A2 SPANXB1 TENT5C IGFBP6 HABP4 KIAA1191 SNCAIP RAB8A CARD16 DEFB103B FBXL6 SQOR RIGI MYCT1 TIGD5 NXN DRAM1 NAPRT CDH11 SCG2 AQP11 SCO2 ZFTRAF1 PLXDC2 CD9 AMDHD1 KDM2B ILK KCNS3 KRT86 ADRB2 NUMB UBE2Q2 PICK1 TIPE3 STX5 COL7A1 PSPH CD24
